Paper: PMC8938451
Gene lists read by software from the paper's tables and supplementary files (Rummagene). Names were converted to human gene symbols, whatever the organism studied; row order is not kept.

Column: 41467_2022_28952_MOESM4_ESM.xlsx-Proteins-Unnamed_3
Caption: MitoID proximity biotinylation method previously developed to identify interactors of RAB GTPases36 (Supplementary Fig. **1**)  Supplementary Data 1
Genes (2316): AAAS AAGAB AAMP AAR2 AARS1 AARS2 AASDHPPT AASS ABCB10 ABCB7 ABCB8 ABCC1 ABCC4 ABCD3 ABCE1 ABCF1 ABCF2 ABCF3 ABHD12 ABL2 ABR ACAA1 ACACA ACACB ACAD9 ACADM ACADSB ACAT1 ACBD3 ACBD5 ACLY ACO2 ACOT7 ACOT8 ACOT9 ACSL1 ACSL3 ACSL4 ACTB ACTBL2 ACTC1 ACTG1 ACTR1A ACTR2 ACTR6 ADAM15 ADAR ADD1 ADD2 ADNP ADPGK ADRM1 ADSL AFF2 AFG2A AFG2B AFG3L2 AGAP3 AGFG1 AGK AGPAT5 AGPS AGTPBP1 AHCTF1 AHCY AHCYL1 AHNAK AHSA1 AIFM1 AIMP2 AIP AKAP1 AKAP11 AKAP12 AKAP13 AKAP8 AKAP8L ALB ALDH18A1 ALDH1A2 ALDH1B1 ALDH1L1 ALDH1L2 ALDH2 ALDH3A2 ALDH5A1 ALDH6A1 ALDH7A1 ALDH9A1 ALDOA ALDOC ALG1 ALG13 ALG2 AMOT AMOTL1 ANAPC1 ANAPC5 ANAPC7 ANGEL1 ANKFY1 ANKLE2 ANKRD13A ANKRD17 ANKRD28 ANKRD52 ANKRD54 ANKS1A ANKZF1 ANLN ANO10 ANP32A ANP32E ANXA2 AP2B1 AP3B1 AP3D1 AP3M1 APAF1 APBB1 APC APEH APMAP APOOL APP APRT ARAF ARCN1 ARF3 ARF4 ARF5 ARF6 ARFGAP1 ARFGAP3 ARFGEF1 ARFGEF2 ARG1 ARHGEF1 ARHGEF11 ARHGEF2 ARL1 ARL13B ARL8A ARL8B ARMC1 ARMC10 ARMC6 ARMCX3 ARV1 ASB6 ASCC2 ASCC3 ASF1B ASH2L ASNS ASPH ASPM ASS1 ATAD1 ATAD3A ATAD3B ATE1 ATF6 ATF7IP ATG2A ATG2B ATG3 ATG4B ATG9A ATIC ATL2 ATL3 ATM ATP1A1 ATP1A2 ATP1A3 ATP2A2 ATP2B4 ATP2C1 ATP5F1A ATP5F1B ATP5F1C ATP5MF ATP5MK ATP5PB ATP5PD ATP5PO ATP6V1A ATP6V1H ATPAF1 ATR ATRIP ATXN10 ATXN2 ATXN2L AURKA AURKB B3GAT3 BAG4 BAG5 BAG6 BANP BAX BCAS3 BCCIP BCKDHA BCKDHB BCL2L13 BCLAF1 BCOR BCR BECN1 BICD2 BIRC6 BLM BLTP3A BLTP3B BNIP3 BNIP3L BOD1L1 BORA BRAP BRAT1 BRCA1 BRCA2 BSG BTAF1 BTF3 BUB1 BUB1B BUB3 BZW1 BZW2 C10orf88 C11orf58 C1QBP C5orf15 C6orf120 C8orf82 C9orf72 CA2 CACHD1 CACUL1 CAD CALD1 CALR CALU CAMSAP1 CAMSAP2 CAND1 CAND2 CANX CAPN1 CAPN2 CAPRIN1 CAPZA1 CAPZB CARM1 CASP14 CASP8AP2 CAT CC2D1A CCDC47 CCDC51 CCDC8 CCDC88A CCNB1 CCNT1 CCP110 CCS CCT2 CCT3 CCT4 CCT5 CCT6A CCT7 CCT8 CD2AP CD2BP2 CDC123 CDC20 CDC23 CDC37 CDC42BPA CDC42EP1 CDC45 CDC50A CDC7 CDC73 CDCA2 CDIPT CDK1 CDK4 CDK5 CDK5RAP1 CDK5RAP2 CDK5RAP3 CDKAL1 CDKN2AIP CDSN CELSR1 CENPE CEP164 CEP170 CEP350 CEP43 CEP55 CEP78 CEP85 CEP97 CEPT1 CFL1 CGN CHAF1B CHAMP1 CHCHD3 CHD4 CHD8 CHD9 CHEK1 CHERP CHMP4B CHORDC1 CHST14 CHTF18 CHUK CHURC1 CIAPIN1 CISD1 CISD2 CIZ1 CKAP2 CKAP4 CKAP5 CKB CLASP1 CLCC1 CLGN CLINT1 CLNS1A CLPB CLPTM1 CLPTM1L CLPX CLSPN CLTC CNBP CNIH4 CNN3 CNNM2 CNNM3 CNNM4 CNOT1 CNOT10 CNOT12 CNOT2 CNOT3 CNOT8 CNP CNPY2 COBL COG1 COG2 COG3 COG4 COG5 COG6 COG7 COIL COL6A1 COMMD4 COMT COMTD1 COPA COPB1 COPB2 COPG1 COPG2 COPZ1 CORO1C COX11 COX15 COX17 COX4I1 COXFA4 CPAP CPD CPNE1 CPNE3 CPOX CPS1 CPSF1 CPSF2 CPSF3 CPT1A CRB1 CRBN CREBBP CRELD1 CRKL CRTC2 CRYBG3 CS CSDE1 CSE1L CSNK1A1 CSRP2 CSTA CSTB CSTF1 CSTF2 CSTF3 CTBP1 CTBP2 CTDP1 CTNNA1 CTNNAL1 CTNND1 CTPS1 CTPS2 CTSB CTTN CUEDC2 CUL4B CYB5A CYB5R1 CYB5R3 CYC1 CYFIP1 CYFIP2 CYLD DARS1 DARS2 DAXX DAZAP1 DBN1 DBNL DCAF7 DCD DCP1A DCP1B DCTN1 DCTN4 DCUN1D5 DCXR DDB1 DDHD1 DDHD2 DDOST DDX1 DDX11 DDX17 DDX19A DDX19B DDX20 DDX21 DDX39A DDX39B DDX3X DDX46 DDX47 DDX5 DDX50 DDX6 DENND11 DENND4A DENND4C DENND5B DENND6A DERL1 DESI2 DFFA DGKE DGKH DHCR24 DHCR7 DHRS7B DHTKD1 DHX15 DHX16 DHX29 DHX30 DHX34 DHX36 DHX37 DHX38 DHX40 DHX9 DIAPH1 DIAPH3 DICER1 DIMT1 DIPK1B DIS3 DLAT DLD DLGAP5 DMXL1 DMXL2 DNA2 DNAH3 DNAJA1 DNAJA2 DNAJB1 DNAJB12 DNAJB4 DNAJB6 DNAJC10 DNAJC11 DNAJC16 DNAJC21 DNAJC3 DNAJC7 DNM1L DNM2 DOCK6 DOCK7 DOP1B DPM1 DRG1 DSC1 DSC2 DSC3 DSG1 DSG2 DSP DSTN DTL DTWD2 DUSP9 DUT DVL1 DVL2 DVL3 DYM DYNC1H1 DYNC1LI1 DYNC1LI2 DYNC2H1 DYNC2I1 DYNLL2 DYRK1A EARS2 EBP ECD ECE1 ECHDC1 ECHS1 ECI2 ECPAS EDC3 EDC4 EDEM3 EEF1A1 EEF1B2 EEF1G EEF2 EEFSEC EFHD2 EFTUD2 EGLN3 EHBP1 EHD1 EHD3 EHD4 EHMT1 EIF2AK3 EIF2AK4 EIF2B3 EIF2D EIF2S1 EIF2S3 EIF3A EIF3B EIF3CL EIF3D EIF3E EIF3F EIF3G EIF3I EIF3K EIF4A1 EIF4A3 EIF4B EIF4ENIF1 EIF4G1 EIF4G2 EIF4G3 EIF4H EIF5 EIF5A EIF5B EIF6 ELAC2 ELOVL5 ELP2 EMC1 EMD EML4 ENDOD1 ENO1 ENPP1 ENTR1 EP400 EPB41 EPB41L2 EPB41L3 EPB41L5 EPRS1 EPS15 EPS15L1 ERAL1 ERBB2 ERC1 ERCC2 ERCC4 ERCC6L ERGIC1 ERGIC3 ERLEC1 ERLIN2 ERN1 ERP29 ERP44 ESPL1 ESYT1 ESYT2 ETFA EWSR1 EXD2 EXO1 EXOC1 EXOC2 EXOC4 EXOC5 EXOC6 EXOC7 EXT2 EYA3 FAF1 FAF2 FAHD1 FAHD2A FAM114A2 FAM117B FAM120A FAM171A1 FAM171A2 FAM177A1 FAM193A FAM3A FAM91A1 FANCA FANCD2 FANCI FAR1 FAR2 FARP2 FARSA FARSB FASN FASTKD1 FASTKD2 FASTKD4 FASTKD5 FAT1 FBL FBN2 FBXL4 FBXO30 FBXO7 FDFT1 FDPS FECH FEM1B FER FHIP2A FHL1 FHOD1 FIG4 FIGNL1 FIS1 FKBP5 FKBP8 FLG FLG2 FLII FLNA FLNB FLNC FLOT1 FLOT2 FMN2 FMR1 FNBP4 FNDC3A FNDC3B FOCAD FOXK1 FOXRED1 FPGS FRYL FSCN1 FTSJ1 FUBP3 FUCA2 FUNDC2 FUS FXR1 FXR2 FYCO1 G3BP1 G3BP2 G6PD GAK GALK1 GALNT1 GALNT2 GALNT7 GANAB GAPDH GAPVD1 GARRE1 GART GATAD2B GBF1 GCAT GCDH GCLM GDAP1 GEMIN2 GEMIN4 GEMIN5 GEMIN8 GFM1 GFM2 GFPT1 GGA1 GGA2 GGA3 GGT7 GIGYF2 GINS3 GIT1 GK GLA GLCE GLDC GLG1 GLMN GLO1 GLRX3 GLS GLUD1 GMDS GMPPA GMPPB GMPS GNAI1 GNAI2 GNAI3 GNAS GNB4 GNL3 GNL3L GNPAT GOLGA2 GOLGA3 GOLGA5 GOLGB1 GOLPH3L GOLT1B GON4L GOPC GOT2 GPAM GPBP1L1 GPC4 GPD1L GPD2 GPI GPKOW GPN1 GPN3 GPR180 GPRIN1 GPX1 GPX8 GRAMD1A GRHPR GRWD1 GSK3B GSPT1 GSR GSTK1 GSTP1 GTF2I GTF3C1 GTF3C2 GTF3C3 GTF3C4 GTF3C5 GTPBP1 GTPBP3 GTSE1 H2AC20 HACL2 HADHA HADHB HARS2 HAT1 HAUS3 HAUS5 HAUS6 HAUS7 HAUS8 HBS1L HCCS HCFC1 HDAC1 HDAC2 HDAC6 HDDC2 HDLBP HEATR1 HEATR3 HEATR5A HEATR5B HEATR6 HECTD1 HECTD3 HELLS HELZ HERC1 HERC2 HIGD1A HIGD2A HIP1R HJURP HK1 HK2 HLA-A HLA-B HLA-C HLTF HM13 HMGCL HMGCS1 HMOX2 HNRNPA0 HNRNPA1 HNRNPA2B1 HNRNPA3 HNRNPF HNRNPH1 HNRNPH2 HNRNPK HNRNPL HNRNPM HNRNPU HNRNPUL1 HOOK1 HOOK2 HOOK3 HPRT1 HPS5 HPS6 HRNR HSD17B10 HSD17B11 HSD17B12 HSD17B4 HSDL1 HSDL2 HSF1 HSF2 HSP90AA1 HSP90AB1 HSP90B1 HSPA12A HSPA2 HSPA4 HSPA4L HSPA5 HSPA6 HSPA8 HSPA9 HSPD1 HSPE1 HSPH1 HTATSF1 HTT HUWE1 HYOU1 IARS1 IARS2 IDH1 IDH2 IDH3A IDH3B IDH3G IDI1 IFT140 IFT56 IFT74 IGF1R IGF2BP1 IGF2BP3 IGF2R IK IKBKB IKBKG IL17RA ILF2 ILF3 IMMT IMPA1 IMPDH1 IMPDH2 INF2 INPPL1 INSR INTS1 INTS12 INTS2 INTS3 INTS4 INTS5 IP6K1 IPO11 IPO13 IPO4 IPO5 IPO7 IPO8 IPO9 IQCB1 IQGAP1 IQGAP3 IQSEC1 IRAK1 IRF2BP2 IRS4 ISYNA1 ITGAV ITGB1 ITM2B ITPA ITPK1 ITPR2 ITPR3 ITPRID2 ITPRIP IVNS1ABP JAG2 JAK1 JPH1 JUP KANK2 KATNB1 KCMF1 KCTD3 KDELR2 KDM3B KDM5C KEAP1 KHDRBS1 KHNYN KHSRP KIAA0586 KIAA1671 KIDINS220 KIF11 KIF14 KIF15 KIF16B KIF1B KIF20A KIF23 KIF2A KIF2C KIF3A KIF4A KIF5A KIF5B KIF7 KIFC1 KLC1 KNTC1 KPNA1 KPNA2 KPNA3 KPNA4 KPNB1 KPRP KRT1 KRT10 KRT12 KRT13 KRT14 KRT15 KRT16 KRT17 KRT2 KRT31 KRT5 KRT6A KRT6B KRT73 KRT75 KRT76 KRT78 KRT80 KRT9 L2HGDH L3MBTL3 LAGE3 LAMC1 LAMTOR1 LANCL1 LANCL2 LAP3 LARP1 LARP4 LARP4B LARS1 LARS2 LAS1L LBR LDHA LDHB LDLR LEMD3 LETM1 LGMN LIG1 LIMA1 LIMD1 LIN54 LMAN1 LMAN2L LMF2 LMNB1 LONP1 LONP2 LPCAT1 LPP LRBA LRCH1 LRCH2 LRCH3 LRIF1 LRIG2 LRP1 LRPPRC LRRC1 LRRC40 LRRC41 LRRC47 LRRC59 LRRFIP1 LSM14A LSM14B LTN1 LTV1 LUC7L2 LUZP1 LYN LYPLAL1 LZTFL1 LZTS2 M6PR MACF1 MADD MAGED1 MAGED2 MAN1B1 MAP1B MAP1S MAP2K2 MAP2K3 MAP2K4 MAP2K6 MAP2K7 MAP3K7 MAP4 MAP4K4 MAP7D2 MAP7D3 MAPK1 MAPK3 MAPK6 MARCHF7 MARCKS MARCKSL1 MASTL MAT2A MATR3 MAVS MAZ MB21D2 MBNL1 MBOAT7 MCCC1 MCCC2 MCL1 MCM10 MCM3 MCM3AP MCM4 MCM5 MCM6 MCM7 MCMBP MCU MDH2 MDN1 MED1 MED12 MED17 MED23 MEN1 METTL13 METTL15 METTL16 MFF MFN1 MFN2 MGAT2 MGST3 MIA3 MICOS13 MICU1 MIF MINK1 MKI67 MLEC MLF2 MMS19 MOGS MON2 MPDZ MPI MPP1 MRI1 MRPL37 MRPL39 MRPS27 MRTFA MSH2 MSH3 MSH6 MSMO1 MSN MSTO1 MT-CO2 MTA1 MTA2 MTARC1 MTARC2 MTCH1 MTCH2 MTDH MTFR1 MTHFD1 MTHFD1L MTHFD2 MTIF2 MTMR1 MTOR MTR MTX2 MTX3 MUL1 MYBBP1A MYBL2 MYH9 MYL6 MYL9 MYO19 MYO1B MYO9A MYO9B MYPN N4BP1 N4BP2 NABP2 NACA NAE1 NAF1 NAGA NAGK NAMPT NANP NAP1L1 NAP1L4 NARS1 NASP NAT10 NAV1 NBAS NBR1 NCAPD2 NCAPD3 NCAPG NCAPG2 NCAPH NCAPH2 NCDN NCLN NCOA2 NCOR1 NCSTN NDE1 NDUFA10 NDUFA8 NDUFA9 NDUFAF4 NDUFB10 NDUFS1 NDUFS2 NDUFV1 NEDD1 NEDD4L NEK1 NEK7 NEK9 NENF NEU1 NEU3 NF1 NFATC3 NFKB1 NFS1 NFXL1 NHLRC2 NISCH NKIRAS2 NKRF NMD3 NME1 NME3 NMT2 NNT NOB1 NOC2L NOL11 NOL6 NOL9 NOM1 NOMO2 NONO NOP56 NOP58 NOSIP NOTCH2 NPAT NPC1 NPEPPS NPLOC4 NPM1 NPM3 NR2F1 NR3C1 NRAS NRBP1 NRIP2 NSDHL NSF NSFL1C NSUN2 NT5DC2 NTPCR NUBP1 NUBP2 NUBPL NUCB2 NUCLEOLIN NUDC NUDCD2 NUDT10 NUDT5 NUFIP2 NUMA1 NUP107 NUP133 NUP153 NUP155 NUP160 NUP188 NUP205 NUP210 NUP214 NUP35 NUP43 NUP50 NUP62 NUP85 NUP88 NUP93 NUP98 NVL NXN OAT OBI1 OBSL1 OCIAD1 OCRL OGA OGT OLA1 OPA1 ORC3 ORC4 ORC5 OS9 OSBP OSBPL11 OSBPL3 OSBPL6 OSBPL8 OSBPL9 OSGEP OSTC OTUB1 OTUD4 OTUD5 OXA1L OXSR1 P4HA1 P4HB PA2G4 PABPC1 PAF1 PAICS PALD1 PALLD PALS1 PAN3 PANK4 PARD3 PARK7 PARN PARP1 PARP4 PARS2 PASK PATL1 PATZ1 PBXIP1 PC PCBP1 PCBP2 PCCA PCCB PCDH7 PCDH9 PCID2 PCMT1 PCNA PCSK6 PCYOX1 PDCD4 PDCD5 PDCD6IP PDCL PDE12 PDHA1 PDHB PDHX PDIA3 PDIA4 PDIA5 PDIA6 PDK1 PDK3 PDLIM1 PDLIM5 PDLIM7 PDP1 PDPR PDS5A PEAK1 PELO PEX1 PEX13 PEX16 PEX19 PEX3 PEX5 PEX6 PFAS PFDN2 PFKL PFKM PFKP PFN1 PFN2 PGAM5 PGM2 PGM3 PGP PGRMC1 PGRMC2 PGS1 PHAX PHB1 PHB2 PHF3 PHF8 PHGDH PHKA1 PI4KA PIAS1 PIAS2 PICALM PIGG PIGK PIGO PIGT PIH1D1 PIK3C2A PIK3C3 PIK3R1 PIK3R2 PIK3R4 PIN1 PISD PJA1 PJA2 PKM PKN2 PKP4 PLA2G4A PLAA PLD3 PLD6 PLEC PLEKHA5 PLEKHG4 PLEKHM2 PLIN3 PLK1 PLOD1 PLOD2 PLS3 PLXNA1 PLXNB2 PMM2 PMPCB PNKD PNP PNPT1 POGZ POLA1 POLA2 POLD1 POLD2 POLD3 POLDIP2 POLDIP3 POLE POLG POLR1A POLR1B POLR2A POLR2B POLR2C POLR2H POLR3A POLRMT POR POTEI PPA1 PPA2 PPAT PPFIA1 PPFIBP1 PPIA PPIF PPIL2 PPM1A PPM1F PPM1G PPOX PPP1CB PPP1CC PPP1R15A PPP1R15B PPP2CB PPP2R1A PPP2R1B PPP2R2A PPP2R3A PPP2R5D PPP3CA PPP3R1 PPP4C PPP5C PPP6C PPP6R1 PPP6R2 PPP6R3 PPT1 PRAF2 PRAME PRC1 PRDX1 PRDX2 PRDX3 PRDX4 PRDX6 PREB PRIM2 PRKAA1 PRKAA2 PRKAB1 PRKAR2A PRKCD PRKCI PRKCQ PRKCSH PRKD2 PRKDC PRMT2IP PRMT3 PRMT5 PRMT6 PRMT7 PRORP PROS1 PRPF19 PRPF6 PRPF8 PRPS1 PRPS2 PRPSAP1 PRR14L PRRC2A PRRC2B PRRC2C PRSS1 PRSS3 PSIP1 PSMA2 PSMA3 PSMA4 PSMA5 PSMA7 PSMB1 PSMB2 PSMC1 PSMC2 PSMC3 PSMC4 PSMC5 PSMC6 PSMD1 PSMD2 PSMD3 PSMD4 PSMD5 PSMD8 PSMD9 PSME3 PSME3IP1 PTBP1 PTCD1 PTCD3 PTDSS1 PTGES3 PTGR3 PTK7 PTPMT1 PTPN1 PTPN13 PTPN23 PTRH2 PUM1 PWP1 PXN PYCR1 PYCR2 PYGB PYGL QKI QRICH1 QSER1 QSOX2 RAB10 RAB11A RAB11FIP1 RAB13 RAB14 RAB18 RAB1A RAB1B RAB21 RAB24 RAB2B RAB39A RAB3A RAB3GAP1 RAB3GAP2 RAB5C RAB6A RAB7A RAB8A RAB9A RABEP1 RABGAP1 RABGAP1L RABL3 RABL6 RAC1 RAC3 RACGAP1 RAD17 RAD18 RAD50 RAD51 RADX RAF1 RAI14 RAN RANBP1 RANBP10 RANBP2 RANBP3 RANBP6 RANBP9 RANGAP1 RAP1B RAP1GDS1 RAP2B RAP2C RAPGEF6 RAPH1 RARS1 RARS2 RASAL2 RB1 RB1CC1 RBBP4 RBBP6 RBBP7 RBL1 RBM12 RBM25 RBM26 RBM27 RBM4 RCC1 RCC2 RCN1 RCN2 RDH13 RDH14 REEP5 RELA RELCH RESF1 REV3L RFC1 RFC2 RFC3 RFC4 RFC5 RFT1 RHBDD2 RHOA RHOC RHOG RHOT1 RHOT2 RIC8A RICTOR RIF1 RIMOC1 RINT1 RIOK1 RIOK2 RIOK3 RIPK1 RNF10 RNF138 RNF2 RNF213 RNF40 RNF5 RNH1 RO60 ROCK1 ROCK2 RP2 RPA1 RPA2 RPAP1 RPAP2 RPAP3 RPE RPL10 RPL11 RPL12 RPL13 RPL17 RPL18A RPL19 RPL22 RPL23 RPL24 RPL27A RPL28 RPL29 RPL3 RPL38 RPL4 RPL5 RPL8 RPL9 RPLP0 RPLP1 RPN1 RPN2 RPP30 RPRD1A RPRD2 RPS10 RPS11 RPS12 RPS14 RPS15A RPS16 RPS18 RPS2 RPS20 RPS21 RPS23 RPS25 RPS27 RPS27L RPS28 RPS3 RPS3A RPS4X RPS5 RPS6 RPS6KA5 RPS7 RPS8 RPS9 RPSA RPTOR RRAS2 RRM1 RRM2 RRP12 RRP1B RSRC2 RTCA RTEL1 RTF1 RTKN RTN3 RTTN RUFY1 RUFY3 RUSF1 RUVBL1 RUVBL2 S100A8 S100A9 SAAL1 SACK1H SACM1L SACS SAE1 SALL2 SAMHD1 SAMM50 SAR1A SAR1B SARM1 SARS2 SART1 SART3 SASS6 SCAF8 SCAMP1 SCAMP3 SCCPDH SCD SCFD1 SCML2 SCO1 SCO2 SCRIB SCYL1 SCYL2 SCYL3 SDHA SDHB SEC23B SEC23IP SEC24B SEC24C SEC61A1 SEC61B SEC63 SECISBP2 SEH1L SEL1L SENP1 SEPTIN7 SEPTIN9 SERBP1 SERPINH1 SESN2 SETD2 SETDB1 SETX SF1 SF3B1 SF3B2 SF3B3 SFPQ SFXN1 SFXN3 SFXN4 SH3GL1 SH3GLB1 SHCBP1 SHMT2 SIK2 SIN3A SIPA1L1 SIPA1L2 SIRT1 SKA1 SKA3 SKIC2 SKIC3 SKP1 SLAMF7 SLC12A2 SLC16A1 SLC1A3 SLC1A5 SLC25A1 SLC25A10 SLC25A11 SLC25A12 SLC25A13 SLC25A15 SLC25A17 SLC25A19 SLC25A22 SLC25A24 SLC25A29 SLC25A3 SLC25A36 SLC25A4 SLC25A40 SLC25A46 SLC25A5 SLC25A6 SLC27A1 SLC27A4 SLC2A1 SLC30A7 SLC35E1 SLC37A4 SLC38A1 SLC39A10 SLC39A14 SLC3A2 SLC4A1AP SLC4A7 SLC6A15 SLC7A1 SLC7A5 SLIRP SLK SLMAP SLU7 SMAD2 SMARCAD1 SMARCC1 SMC1A SMC2 SMC3 SMC4 SMCHD1 SMCR8 SMG9 SMTN SNAP29 SNAP47 SND1 SNRNP200 SNRNP70 SNRPB SNRPD1 SNRPE SNRPF SNTB2 SNW1 SNX1 SNX18 SNX27 SNX4 SNX9 SOAT1 SP1 SPAG5 SPAG9 SPDL1 SPG11 SPG7 SPICE1 SPNS1 SPTLC1 SPTLC2 SQLE SQSTM1 SRM SRP54 SRP68 SRP72 SRPRB SRR SRRT SRSF3 SSR4 SSRP1 SSU72 ST13 STAG2 STAT1 STAT2 STAT3 STAU1 STEAP3 STEEP1 STIL STIM1 STIP1 STK17B STK24 STK3 STK39 STOML2 STRAP STRIP1 STRN STRN3 STRN4 STT3A STT3B STUB1 STX17 STXBP3 STXBP4 STXBP5 SUCLA2 SUCLG1 SUCLG2 SUFU SUGP2 SUGT1 SUMF2 SUMO1 SUN1 SUPT6H SURF4 SYAP1 SYMPK SYNCRIP SYNRG TAB2 TACC1 TACC3 TAF6L TAGLN2 TAMM41 TANC1 TARBP1 TARDBP TARS1 TARS2 TAX1BP1 TBC1D1 TBC1D15 TBC1D2B TBC1D4 TBC1D5 TBC1D9 TBC1D9B TBCB TBCD TBCE TBK1 TBKBP1 TCF25 TCOF1 TCP1 TCP11L1 TDP2 TDRKH TECR TELO2 TERF2IP TES TFB2M TFCP2 TFIP11 TFRC TGFBR3 THADA THAP4 THEM6 THOC2 THOP1 THUMPD3 TIMELESS TIMM17B TIMM21 TIMM23 TIMM44 TIMM50 TIMMDC1 TIPIN TIPRL TJP1 TJP2 TK1 TKT TLE3 TLK2 TLN1 TM9SF2 TM9SF3 TMEM106C TMEM11 TMEM126A TMEM131 TMEM161A TMEM165 TMEM201 TMEM209 TMEM33 TMEM38B TMEM43 TMF1 TMPO TMTC3 TMX1 TMX3 TNIP1 TNPO1 TNPO2 TNPO3 TNRC6B TOE1 TOLLIP TOM1 TOMM20 TOMM22 TOMM40 TOPBP1 TOR1A TOR1AIP1 TOR1AIP2 TOR1B TOR3A TOX TP53 TP53BP1 TP53BP2 TP73 TPD52L2 TPP1 TPR TPX2 TRABD TRAFD1 TRAK1 TRAP1 TRAPPC5 TRAPPC8 TRAPPC9 TRIM24 TRIM26 TRIM28 TRIM32 TRIM33 TRIM65 TRIO TRIP11 TRIP12 TRIP13 TRIP6 TRMT10C TRMT11 TRMT112 TRMT1L TRMT44 TRPC4AP TRRAP TSC1 TSC2 TSC22D3 TSEN15 TSG101 TTC1 TTC13 TTC17 TTC27 TTC28 TTC4 TTF2 TTI1 TTK TTLL12 TUBA1A TUBA1C TUBA4A TUBAL3 TUBB TUBB1 TUBB2A TUBB2B TUBB3 TUBB4A TUBB4B TUBB6 TUBG1 TUBGCP2 TUBGCP3 TUBGCP4 TUBGCP6 TUFM TUT7 TXLNA TXN TXNDC11 TXNDC5 TXNL1 U2AF2 U2SURP UBA1 UBA5 UBA52 UBAC2 UBAP2 UBAP2L UBE2L3 UBE2M UBE2O UBE3A UBE3C UBE4A UBP1 UBR2 UBR3 UBR4 UBR5 UBXN1 UBXN4 UCK2 UFL1 UGDH UGGT1 UGGT2 UMPS UNC119B UNC13B UNC45A UPF1 UQCRC1 UQCRC2 URB2 URGCP URI1 USO1 USP1 USP10 USP11 USP15 USP16 USP19 USP22 USP24 USP25 USP28 USP30 USP32 USP33 USP34 USP4 USP47 USP5 USP54 USP7 UTP15 UTRN VAC14 VAPA VAPB VAT1 VBP1 VCP VCPIP1 VDAC1 VDAC2 VDAC3 VIM VMP1 VPS11 VPS13A VPS13C VPS13D VPS16 VPS18 VPS35 VPS4A VPS4B VPS51 VPS8 VWA8 WARS1 WDHD1 WDR26 WDR3 WDR33 WDR36 WDR41 WDR47 WDR48 WDR59 WDR6 WDR62 WDR70 WDR75 WDR77 WDR82 WDR91 WFS1 WIZ WNK1 WRNIP1 WWC3 WWP1 XPO1 XPO4 XPO5 XPO6 XPO7 XPOT XRCC3 XRCC5 XRCC6 XRN1 XRN2 XXYLT1 YARS1 YBEY YEATS2 YEATS4 YIPF5 YKT6 YME1L1 YTHDF2 YWHAB YWHAE YWHAG YWHAH YWHAQ YWHAZ YY1 ZBTB10 ZBTB33 ZC3H11A ZC3H14 ZC3H18 ZC3H7A ZC3HAV1 ZC3HC1 ZEB1 ZFR ZFYVE16 ZFYVE26 ZMYM1 ZMYM2 ZMYM3 ZMYM4 ZMYND8 ZNF24 ZNF281 ZNF318 ZNF507 ZNF598 ZNF609 ZNF622 ZNF638 ZNF655 ZNF687 ZNF703 ZNG1A ZNG1B ZNHIT2 ZUP1 ZW10 ZYX ZZEF1 ZZZ3
